Paper: PMC3102717
Source: Rummagene, which extracts columns of genes from supplementary tables. Genes are given as human symbols even where the study used another organism, and not in the table's order.

Column: pone.0020399.s003.xls-Sheet1-Unnamed_2
Caption: 97 and 168 proteins are unique for hMSCs and hESCs, respectively (Figure 3A and **Table S3**)  List of hESC and hMSC cell surface proteins compared in this study.(XLS)  Click here for additional data file
Genes (164): ABCC4, ACVR1, ADAM17, ADAM9, ADGRL2, ANO6, APLP2, APP, ATP13A1, ATP1A2, ATP1A3, ATP5F1A, ATP6AP2, ATP6V0A2, AXL, BASP1, BCAP29, BMPR1A, BST2, BZW2, CADM1, CD200, CD320, CD40, CD74, CDC42, CDH1, CLDN12, CLDN6, CLPTM1, CRB3, CXADR, DCBLD2, DDR1, DEGS1, DSC2, DSG2, DYSF, EPCAM, EPHA1, ERBB2, ERBB3, F11R, FADS2, FGFR1, FGFR2, FLOT1, FLOT2, FLVCR1, FRS2, FZD7, GJA1, GJC1, GNA11, GNG5, GRPR, HM13, IFNGR1, IGF1R, IGF2R, IGSF3, IGSF9, ITGB4, ITM2B, ITPR1, ITPR2, ITPR3, KIDINS220, KIT, L1CAM, LCK, LDLR, LRP4, LRP8, LSR, M6PR, MBOAT7, MET, MICA, MYOF, NCAM1, NECTIN1, NECTIN3, NGFR, NOTCH3, NPC1, OCLN, OSTC, PCDH1, PCDH18, PCDH7, PCDHB16, PCDHB2, PCDHB3, PCDHB5, PCDHGB5, PGAP6, PHB1, PIGK, PIGR, PKD2, PKP2, PLXNB1, PMEL, PODXL, PRKAR2A, PRNP, PRSS1, PRSS8, PSEN1, PTPN1, PTPRA, PTPRD, PTPRF, PTPRG, PTPRZ1, ROBO1, ROR1, SCARA3, SEMA4D, SEMA7A, SERBP1, SLC12A2, SLC12A6, SLC12A9, SLC15A1, SLC16A1, SLC1A1, SLC20A2, SLC25A11, SLC26A6, SLC2A1, SLC2A3, SLC30A1, SLC30A5, SLC38A2, SLC39A14, SLC4A7, SLC6A8, SLC7A1, SLC7A3, SLC7A8, SLC9A1, SNAP23, SORL1, SSTR2, ST14, STIM1, STOM, STX3, TEK, TIMM23, TM9SF4, TMBIM6, TMEM39B, TMEM63A, TNFRSF12A, TNFRSF8, TSPAN3, TSPAN9, VAMP8, VLDLR, XPR1, YIPF5
